Paper: PMC11929800 (part 1 of 5)
Gene lists read by software from the paper's tables and supplementary files (Rummagene). Names were converted to human gene symbols, whatever the organism studied; row order is not kept.

Column: 41467_2025_58159_MOESM4_ESM.xlsx-Sheet1-Unnamed_5
Genes (1384): A2M, ABCA13, ABI3BP, ABL2, ACADL, ACSS1, ACTR5, ACVR1, ADAM17, ADAM9, ADAMTS1, ADAMTS12, ADAMTS14, ADAMTS15, ADAMTS17, ADAMTS18, ADAMTS19, ADAMTS9, ADAMTSL1, ADCY10, ADCY9, ADGRB3, ADGRL2, ADGRL3, ADIPOQ, ADPRH, AEBP2, AFF1, AFF3, AFG2A, AGAP1, AGPAT4, AGR3, AHCTF1, AHCYL2, AHDC1, AHI1, AHNAK, AHSG, AKAP19, AKAP7, AKNA, ALAS1, ALOX15, ALOX5AP, ALPK2, AMBP, AMDHD1, ANKHD1, ANKRD13C, ANKRD24, ANKRD27, ANKRD30BL, ANKRD33B, ANKRD35, ANKRD42, ANKRD50, ANO2, ANP32B, ANPEP, ANTXR1, ANXA10, AOPEP, AP2B1, AP3M1, AP3S1, APAF1, APBA1, APH1B, APOBEC3D, APOBEC3G, AQP11, AQP3, ARG1, ARGFX, ARHGAP20, ARHGAP24, ARHGAP8, ARHGEF18, ARHGEF38, ARID2, ARL11, ARL4A, ARL4C, ARSJ, ASAP1, ASB13, ASB3, ASB5, ASB7, ASCC2, ASF1A, ASPRV1, ASTN2, ATF1, ATG16L1, ATG5, ATL2, ATP10A, ATP11B, ATP12A, ATP1B3, ATP2C2, ATP5F1A, ATP5F1C, ATP6V1A, ATP6V1H, ATP9B, ATPSCKMT, ATXN10, AUTS2, B3GALT1, B3GAT2, B4GALT3, BACE1, BARD1, BARHL1, BCAM, BCAP29, BCAS3, BECN2, BEND7, BHLHE41, BID, BIRC3, BOLA3, BPIFC, BPNT1, BRDT, BRINP1, BTF3L4, BTG3, BZW2, C10orf62, C16orf82, C16orf95, C18orf32, C19orf12, C1QTNF2, C1orf21, C20orf203, C21orf91, C2orf76, C3orf49, C6orf120, C7orf33, C8orf44-SGK3, CAAP1, CABS1, CACNA1A, CACNB2, CACNG2, CACNG4, CADPS2, CALML5, CALN1, CAMK2D, CAMSAP1, CAMTA1, CARMIL1, CATSPER3, CBX7, CCDC138, CCDC171, CCDC178, CCDC28A, CCDC42, CCDC71L, CCDC81, CCNE2, CCNYL1, CCSER1, CCT4, CD109, CD160, CD300E, CD300LG, CD34, CD40, CDADC1, CDC14B, CDC23, CDC42BPA, CDC42EP4, CDC50B, CDC5L, CDC73, CDH4, CDHR3, CDK14, CDK18, CDK19, CDK8, CDKL2, CDKL4, CDKN3, CDS1, CDYL, CEACAM19, CELA2A, CELA2B, CENPN, CENPO, CEP112, CEP126, CEP162, CEP97, CER1, CERK, CERS5, CERT1, CETP, CFAP299, CFAP77, CHD1L, CHD9NB, CHN1, CHRM3, CHRNB3, CHST11, CHST3, CHST8, CHSY1, CIART, CIROZ, CLASP2, CLHC1, CLK4, CLMN, CLPSL2, CLVS2, CMBL, CMTM6, CMTM8, CMTR1, CNBD1, CNGB1, CNNM2, CNST, CNTLN, CNTN3, CNTN5, CNTNAP2, CNTNAP5, COBL, COL16A1, COL1A2, COL22A1, COL24A1, COL4A1, COL4A3, COL4A4, COL6A1, COL6A6, COMMD2, COMMD6, COMMD7, COPS5, COPS8, CORO2B, COX10, CPA6, CPHXL2, CPVL, CRB1, CREB5, CRTC3, CSF1R, CSGALNACT1, CSMD3, CSNK1A1, CSNK1A1L, CSNK2A2IP, CSRP1, CSRP3, CTBP2, CTDSPL, CTNNA2, CTNNA3, CTNND2, CUBN, CUEDC2, CUL3, CUX1, CYB5R3, CYBRD1, CYP26B1, CYP2S1, CYP4V2, CYP4X1, CYSLTR2, CYTH3, CYTIP, DAB1, DACH1, DAPK1, DBR1, DCAF10, DCC, DDB1, DDIT4, DDX1, DDX19A, DEFB110, DEFB115, DEFB124, DENND1A, DEPTOR, DEUP1, DFFB, DGKB, DGKD, DGKG, DHCR7, DHFR, DHODH, DHRS9, DHX57, DIPK1C, DKK1, DLG1, DLG2, DLGAP4, DLX1, DNAAF2, DNAH8, DNAJB6, DNAJC1, DOCK1, DOCK10, DOCK3, DOCK4, DOP1B, DPP10, DPP6, DPY19L4, DPYD, DRC1, DSC1, DUSP18, DYM, E2F7, EBLN2, ECHDC3, EDARADD, EDN1, EEF2K, EFCAB13, EFL1, EFNA5, EGLN3, EIF2AK3, EIF3B, EIF4B, EIF5A2, ELK3, ELL2, ELP4, EMG1, EMSY, EMX2, ENDOV, ENOX1, ENTPD6, EPB41L3, EPC2, EPG5, EPHA5, EPRS1, EPSTI1, ERAP1, ERBB4, ERC1, ERCC5, ERCC6L2, ERG, ERH, ERP44, ESF1, ESRP1, ESRRG, ETFBKMT, ETHE1, ETV5, EVC2, EXOC1, EXOC2, EXOC4, EXT1, EYA1, FAIM2, FAM114A1, FAM135B, FAM161B, FAM168A, FAM184A, FAM193A, FAM193B, FAM20A, FAM227A, FAM229B, FAM234B, FAM25A, FAM47E, FANCA, FANCM, FARP2, FASLG, FBLN7, FBN3, FBP1, FBXL17, FBXL20, FBXL7, FCHSD2, FER, FER1L5, FERMT1, FGD3, FGD4, FGF12, FGFR2, FGGY, FHIT, FHOD3, FILIP1, FLNB, FLRT2, FMN2, FOSB, FOXJ3, FOXN2, FOXN4, FRAS1, FREM2, FRK, FRMD3, FRMD4B, FSAF1, FSD1L, FUBP3, FXYD7, GABRP, GABRR3, GAD2, GALC, GALNT11, GALNT17, GALNT6, GALNTL6, GAN, GARIN6, GATD3, GBP5, GDF11, GDF7, GFAP, GFRA2, GGCT, GGT7, GHR, GIMAP6, GJA1, GJB6, GK5, GLCCI1, GLDN, GLIS1, GLS, GLT1D1, GLT6D1, GLUD1, GMDS, GMEB2, GNA12, GNAI1, GNAQ, GNB4, GNG7, GNPDA1, GOLGA8B, GOLM1, GOSR1, GOT1, GPATCH3, GPBP1, GPD2, GPHN, GPR156, GPR157, GPR27, GPR33, GPR55, GPR85, GPRIN2, GPRIN3, GRAMD2A, GREB1L, GRIA1, GRIK4, GRIN2A, GRIP1, GRK5, GRM4, GRM8, GTF2A1, GTF3C1, GTSF1, HCN1, HDAC3, HELLS, HERC3, HERPUD2, HEXB, HIF1AN, HIGD1C, HINT1, HIPK2, HIVEP3, HMCN1, HMCN2, HPGD, HS3ST2, HSCB, HSD17B4, HSPB8, HTR7, IBTK, ICA1L, IDI1, IDI2, IFT43, IFT54, IFT74, IFT81, IGFL4, IGHMBP2, IL12A, IL12RB2, IL15, IL21R, IMMP1L, IMMP2L, IMPDH1, INO80B, INPP4B, INTS12, INTS2, INTU, IPCEF1, IPO7, IPPK, IQGAP3, IRAK1BP1, IREB2, IRF2, ISCA1, ISL2, ITGA4, ITGAE, ITIH5, ITPR2, ITPRIPL2, IWS1, JAKMIP3, JCAD, JMJD1C, JPH3, KALRN, KAT6B, KATNA1, KATNAL1, KCNA6, KCNC2, KCND2, KCNG1, KCNH5, KCNH8, KCNJ2, KCNMB3, KCNV1, KCTD14, KCTD3, KDM2A, KDM4C, KHDRBS2, KIAA0040, KIAA0586, KIAA0825, KIAA1328, KIAA1671, KIF13A, KIF13B, KIF17, KIF4B, KLF3, KLF9, KLHDC1, KLHL5, KLHL8, KRT13, KTI12, L1TD1, LAMA2, LAMB4, LAMTOR5, LAPTM5, LARS2, LATS1, LCE5A, LCLAT1, LCORL, LDHA, LDHB, LGALS3, LGI1, LHFPL2, LIAT1, LIG4, LIMK2, LIPC, LLPH, LMBR1, LNP1, LONP2, LOXL2, LPAR6, LPCAT2, LPIN1, LRIF1, LRP2, LRPPRC, LRRC1, LRRC15, LRRC20, LRRC40, LRRC4C, LRRC63, LRRCC1, LRRK1, LSAMP, LTBP1, LURAP1, LUZP2, LYPD5, MACROD2, MADD, MAFF, MAGI2, MAL, MALRD1, MAML2, MAML3, MAP2, MAP2K4, MAP2K5, MAP2K6, MAP3K20, MAP4K4, MAP7, MAPK10, MARCHF10, MARCHF7, MAST2, MATCAP2, MATN1, MB, MB21D2, MBD3L1, MBD5, MBOAT1, MC5R, MCCC1, MCF2L2, MCHR2, MCM8, MCPH1, MCUB, MDGA2, MDH1, MEF2C, MEOX2, MEX3C, MGAT4C, MGMT, MINDY3, MIOS, MIPEP, MKLN1, MKX, MLEC, MMAB, MMP13, MMRN1, MOB1B, MOCS2, MON1B, MOSMO, MOV10L1, MPDZ, MPLKIP, MPO, MPP4, MPPE1, MREG, MRGPRD, MROH1, MRPL30, MRPL37, MRPS10, MRPS22, MRPS28, MRTFB, MS4A18, MS4A4A, MSH2, MSI2, MSRA, MSS51, MSX2, MT1X, MTBP, MTHFD2L, MTMR11, MTMR12, MTMR3, MTMR6, MTRF1L, MTSS1, MUC16, MUSK, MYBL1, MYBPC1, MYBPHL, MYL10, MYO3A, MYO3B, MYO9B, N4BP1, NAA40, NAA50, NAAA, NAALAD2, NADSYN1, NAF1, NAGA, NAGK, NALCN, NAMPT, NCAM2, NCK1, NDC1, NDRG4, NDUFA8, NDUFB9, NEBL, NECAB1, NEDD4, NEFL, NEGR1, NEIL2, NEK11, NETO1, NETO2, NEUROG2, NFAT5, NFRKB, NFXL1, NIM1K, NIPA2, NIPAL4, NIT1, NKAIN2, NKAIN3, NLGN1, NLRC5, NLRP8, NMNAT2, NMNAT3, NOC3L, NOL12, NOL7, NOSIP, NOVA1, NOX3, NPBWR1, NR1I2, NR2C1, NREP, NRG1, NRG3, NRN1, NRXN1, NRXN3, NSUN7, NT5DC3, NTM, NTN1, NTNG1, NTRK3, NUAK2, NUDT7, NUF2, NUFIP2, NUP205, NUP210, NXNL2, NXPH1, OAT, OCIAD2, OGDH, OLFM1, OMD, OMG, OPCML, OR1I1, OR4S1, OR6B2, OR8B3, ORC5, OSBPL11, OSBPL9, OSMR, OTOF, OTUD4, OTULIN, OVCH1, P2RX3, P3H2, PABPC1L, PACC1, PACRGL, PAG1, PAIP2B, PALD1, PAPOLA, PAPSS1, PAQR9, PARD3B, PARVA, PATL1, PAX2, PBX3, PCDH1, PCDH15, PCDH7, PCDH9, PCNT, PCYT1A, PDCD6IP, PDE4B, PDE4D, PDE7B, PDGFRL, PDHX, PDIA4, PDLIM3, PDLIM5, PDS5B, PDZD8, PEAK1, PEX14, PFDN1, PFN4, PGAP1, PGCKA1, PGLYRP2, PGM2, PGRMC2, PHF20L1, PHF5A, PHLPP1, PIEZO2, PINLYP, PITPNB, PITPNM3, PJA2, PKP1, PLA2G12A, PLA2G2A, PLAC8, PLCB1, PLCE1, PLCL1, PLEKHA5, PLPBP, PLXDC1, PLXDC2, PLXNC1, PNLIP, PNMA1, PNO1, POC5, POGZ, POLI, POMGNT1, POT1, POU2AF2, POU4F3, POU5F2, PPARGC1B, PPIL6, PPP1R14A, PPP3CA, PPP4R1, PRDM1, PRDM10, PRDM5, PRELP, PREPL, PRG4, PRKACB, PRKAG2, PRKAR1B, PRKCA, PRKDC, PRKG1, PRKN, PRMT7, PRND, PROKR1, PROS1, PRPF38A, PRPH2, PRR5-ARHGAP8, PRSS38, PRSS51, PSMA3, PSMC4, PSMC6, PSMD7, PSMD8, PTBP2, PTCHD4, PTER, PTF1A, PTGES2, PTH1R, PTHLH, PTPN12, PTPN14, PTPN23, PTPRA, PTPRG, PTPRM, PTPRN2, PTPRR, PTPRZ1, PTTG1IP, PTTG1IP2, PWWP2A, PXDN, PYGB, QTMAN, R3HDM2, RAB11FIP4, RAB24, RAB27A, RAB31, RAB39A, RABEP1, RABGAP1, RAD51B, RAD52, RAD54B, RANBP17, RANBP9, RAP1GAP2, RAP1GDS1, RAPH1, RASAL2, RASGEF1B, RASGEF1C, RB1CC1, RBFOX1, RBFOX3, RBM27, RBM33, RBM47, RBM6, RBM7, RCAN2, RCBTB1, RCBTB2, RCSD1, RDX, RELN, RERE, RFX2, RGS10, RGS18, RGS3, RGS6, RHOU, RIT2, RLBP1, RMC1, RMI2, RNF112, RNF113B, RNF125, RNF138, RNF157, RNF17, RNF212B, RNF213, RNF38, ROBO1, ROBO2, ROCK1, ROMO1, RP1, RP1L1, RPAP2, RPRD1A, RPRD2, RPS6KA2, RPTOR, RPUSD2, RRM1, RSPH3, RSPH4A, RSRC1, RSU1, RTN1, RUBCNL, RUNX1T1, RUNX2, RXFP1, RXRA, RYBP, SACK1B, SACK1F, SALL1, SAMD13, SAMD3, SAMTOR, SARDH, SAXO1, SBF2, SCAMP1, SCARB2, SCLT1, SCLY, SCN3A, SCP2, SDAD1, SDK1, SDK2, SEC23IP, SEC62, SEC63, SECISBP2L, SELENOK, SELL, SEMA3A, SEMA3C, SEMA4D, SEMA6D, SENP5, SEPHS2, SEPSECS, SETD2, SF3B5, SFR1, SFSWAP, SFTPB, SGK2, SGMS2, SH3BP4, SH3GL3, SH3PXD2B, SHANK2, SHISA3, SHISAL2A, SHOX2, SHQ1, SHTN1, SIX4, SKAP1, SLC10A6, SLC12A6, SLC16A12, SLC16A7, SLC22A23, SLC25A24, SLC26A3, SLC29A3, SLC2A7, SLC30A2, SLC35B4, SLC35F2, SLC36A4, SLC38A9, SLC47A1, SLC4A11, SLC4A4, SLC4A7, SLC52A3, SLC5A7, SLIT3, SLMAP, SLX4IP, SMAD3, SMARCA5, SMIM15, SMIM19, SMIM39, SNCA, SND1, SNRPN, SNTG1, SNX2, SNX29, SNX4, SOCS6, SORBS2, SORBS3, SORCS1, SORCS3, SORD, SORL1, SOSTDC1, SOX13, SOX5, SOX7, SP100, SP4, SPAG1, SPAG16, SPATA16, SPATA6L, SPATA7, SPECC1, SPESP1, SPG21, SPINT2, SPOPL, SPPL3, SPRTN, SPRY1, SPRY2, SPRY4, SPTY2D1, SRFBP1, SRGAP1, SRPRB, SS18, SSBP2, SSMEM1, ST3GAL1, ST3GAL5, STC1, STEAP3, STIL, STIM1, STIM2, STK10, STK3, STK38, STK38L, STK39, STRADB, STRIP2, STT3B, STX17, STX8, STXBP5, STXBP5L, STXBP6, STYXL2, SUCLG2, SULF1, SUPT3H, SUPV3L1, SUSD3, SYBU, SYF2, SYN3, SYPL1, SYT1, SYT14, SYTL2, TACC2, TAF3, TAFA1, TAFA2, TAFA3, TAGLN2, TANC2, TARBP1, TARS1, TASOR, TAX1BP1, TBC1D14, TBC1D19, TBC1D21, TBC1D22A, TBC1D30, TBPL2, TCF3, TCF7, TCF7L2, TDRD15, TDRD7, TEAD2, TEKT2, TENM2, TENM4, TENT2, TENT5A, TEX46, TFAM, TFF2, TGFA, THADA, THRB, THSD7B, TIGD4, TIMMDC1, TLK1, TLR5, TMBIM4, TMBIM6, TMCO2, TMEM117, TMEM119, TMEM161B, TMEM169, TMEM17, TMEM170A, TMEM217, TMEM74, TMIGD3, TMOD4, TMPRSS11D, TMPRSS2, TMPRSS5, TMPRSS6, TMTC2, TMX4, TNFRSF10C, TNFSF10, TNFSF11, TNRC6C, TNS3, TOGARAM2, TOR3A, TOX, TOX2, TPRG1, TRAM1L1, TRANK1, TRAPPC10, TRAPPC8, TRHR, TRIL, TRIM45, TRIP12, TRNT1, TRPV2, TRRAP, TSC22D2, TSHZ2, TSPAN18, TSTD2, TTC17, TTC28, TTLL3, TTLL7, TVP23A, TXNDC16, TYMS, UBE2D1, UBE2V2, UBR4, UBXN7, UEVLD, UGT8, UHMK1, UNC13B, UNC5D, UQCC6, UQCRB, USH1C, USH2A, USP1, USP31, USP42, USP46, USP6NL, USPL1, UTP20, UTRN, UTS2B, VASH2, VAV3, VCL, VDAC3, VEGFC, VEZT, VPS13D, VPS26C, VWA3B, VWA8, WASF3, WDPCP, WDR49, WDR64, WDR86, WDSUB1, WIPF3, WNT4, WWC1, WWOX, XPO4, XPO5, XRCC5, YARS2, YTHDC2, ZAR1L, ZBED8L, ZBTB14, ZBTB16, ZBTB20, ZBTB25, ZBTB41, ZC3H12A, ZC3H12C, ZDHHC14, ZFHX3, ZFP30, ZFP69, ZFPM2, ZFR, ZFYVE28, ZFYVE9, ZGRF1, ZHX2, ZNF101, ZNF106, ZNF107, ZNF133, ZNF14, ZNF2, ZNF233, ZNF26, ZNF280D, ZNF287, ZNF322, ZNF343, ZNF366, ZNF439, ZNF454, ZNF460, ZNF468, ZNF474, ZNF480, ZNF493, ZNF510, ZNF518B, ZNF519, ZNF529, ZNF536, ZNF541, ZNF543, ZNF576, ZNF626, ZNF669, ZNF675, ZNF691, ZNF695, ZNF729, ZNF76, ZNF770, ZNF808, ZNF860, ZNF883, ZNRF1, ZP4, ZPLD1, ZRANB3, ZSCAN2, ZSWIM6

Column: 41467_2025_58159_MOESM5_ESM.xlsx-Sheet1-Unnamed_5; 41467_2025_58159_MOESM19_ESM.xlsx-Sheet1-Unnamed_1
Genes (1108): AAMDC, ABCA2, ABCB9, ABCD2, ABCG1, ACKR4, ACP4, ACSF3, ACTR3B, ADAM12, ADAM33, ADAMTS14, ADAMTS15, ADAMTS18, ADAP1, ADAT3, ADCY9, ADD1, ADGRA1, ADGRG6, ADGRL1, ADGRL2, ADORA3, ADPRHL1, AFG2A, AGAP1, AGAP3, AGBL1, AGBL3, AGBL4, AGFG1, AKAP6, AKNA, ALCAM, ALDH3A1, ALMS1, AMPD3, AMPH, ANK1, ANK2, ANKRD11, ANKRD13B, ANKRD26, ANKRD27, ANKRD30BL, ANKRD60, ANO8, ANXA8, AOPEP, AP1M1, AP3D1, APBB2, APCDD1L, APOBEC3D, APOBEC3G, APP, APPL2, AQP3, ARAP2, ARAP3, ARHGAP12, ARHGAP32, ARHGAP39, ARHGAP44, ARHGEF17, ARHGEF18, ARHGEF37, ARID1B, ARID5A, ARL4C, ARMC8, ARMH3, ASB13, ASGR1, ASPG, ASPRV1, ASTN2, ATAD3A, ATF2, ATG4C, ATM, ATP11A, ATP2A1, ATP5F1C, ATP6V0A2, ATP7B, ATP8A2, ATP9A, ATP9B, ATXN1, AUTS2, AXIN2, B3GNT3, B3GNT7, BACH1, BAHCC1, BAIAP2L2, BANP, BAZ2B, BCL7A, BCR, BECN2, BICRA, BIK, BNIP3, BOD1L2, BOK, BRINP3, BTBD17, BTBD2, BTG4, BTRC, C10orf62, C12orf43, C12orf60, C14orf132, C16orf54, C16orf95, C1QB, C1QTNF8, C2orf76, C2orf78, C2orf81, CA5A, CAB39, CACNA1A, CACNG7, CALCB, CAMK1, CAMK2D, CAMKMT, CAMSAP1, CAMTA1, CAPZB, CARHSP1, CARNS1, CARS2, CASP14, CASZ1, CAVIN3, CBR4, CBX3, CC2D1A, CCDC12, CCDC124, CCDC150, CCDC28A, CCDC42, CCDC57, CCDC7, CCDC88C, CCNP, CD163L1, CD46, CD6, CD82, CDC27, CDC42BPB, CDC42BPG, CDC42EP1, CDC42EP4, CDH10, CDK19, CDKAL1, CDKN2C, CDKN3, CDYL, CELA2A, CENPO, CEP104, CEP112, CEP162, CEP192, CEP295NL, CERCAM, CERK, CETP, CFAP144, CFAP44, CFAP46, CFAP74, CGB5, CHD7, CHPT1, CHRD, CHST11, CHST12, CHST15, CHST3, CHST8, CHSY1, CIBAR2, CIPC, CIROZ, CKAP4, CKM, CLASRP, CLDN24, CLIC6, CLIP2, CLK4, CLSTN2, CLVS2, CMIP, CNGB1, CNN1, CNTN3, COL24A1, COL25A1, COL26A1, COL4A2, COL6A5, COL9A2, COL9A3, COMMD10, CORO2A, COTL1, COX6B1, COX7A2L, CPEB3, CPNE7, CPSF1, CPSF4L, CPT1A, CRB1, CRB2, CREB3L3, CREBBP, CRHBP, CRISPLD2, CRYBG2, CRYL1, CSGALNACT1, CSMD1, CSMD3, CSNK1D, CSNK1G2, CTBP2, CTNNA2, CTNND1, CUX1, CUX2, CWC27, DAB1, DBX2, DCAF16, DCBLD2, DCC, DCST1, DCTD, DDX54, DENND2B, DEPDC1B, DEPTOR, DFFB, DGKD, DHX30, DHX37, DIDO1, DIP2B, DISC1, DISP1, DLG2, DLGAP1, DMXL2, DNAH14, DNAH5, DNAH7, DNAJC1, DNAJC24, DNAJC5B, DNASE1L2, DND1, DNER, DNM2, DNM3, DNMT1, DOCK1, DOCK7, DOCK9, DOHH, DOK2, DOK6, DOP1B, DOT1L, DPF3, DPP6, DPYSL5, DRD5, DSC2, DST, DTNB, DUSP16, DYRK1A, DYRK2, ECHDC3, EDIL3, EEF1AKMT4-ECE2, EFCAB8, EGFL7, EIF1B, EIF3B, EIF5A2, ELFN1, ELFN2, ELL, ELN, EML5, ENG, ENTPD6, EP400, EPB41L3, EPHA7, EPS15, EPSTI1, ERBB4, ERG, ERICH1, ERICH4, ERN1, ESR1, ESRRB, ESYT2, EVI5L, EXD3, F13B, F2, FAIM, FAM110B, FAM120AOS, FAM135B, FAM13A, FAM193A, FAM229A, FAM229B, FAM25A, FAM53A, FAM78B, FANCA, FARSA, FBLN1, FBLN2, FBN3, FBRSL1, FBXL7, FBXO33, FBXW5, FCHO1, FCRL2, FERMT3, FGD4, FGD5, FGF5, FGFBP2, FGFR2, FGFR4, FLNB, FLRT1, FNDC11, FOCAD, FOXE3, FOXK1, FOXK2, FOXN4, FRK, FSCN1, FSD1L, FUBP3, FUT3, FZD9, FZR1, G6PC1, GABRA5, GABRB3, GAD1, GAK, GAL, GAL3ST2, GALNT17, GALNT2, GALNT6, GAN, GARIN6, GAS7, GASK1B, GATA4, GATAD2A, GBE1, GBGT1, GBP5, GCN1, GDPD3, GFI1, GFPT2, GFRA2, GGT5, GK5, GLG1, GLI3, GLRA1, GLS, GLS2, GLT8D2, GLYAT, GMPPB, GNA11, GNA12, GNG7, GNMT, GNPDA1, GOLM1, GPATCH3, GPBP1, GPC5, GPC6, GPER1, GPIHBP1, GPM6A, GPNMB, GPR137B, GPR157, GPR25, GPR37L1, GPR55, GRID2IP, GRIK3, GRIK5, GRK5, GRK7, GRM2, GSG1L, GSTO2, GSTP1, GTF2H5, GTF3C1, GTSE1, GUSB, GYS1, HAPLN4, HCN2, HCRTR2, HDAC4, HECTD2, HEMGN, HEPACAM, HGSNAT, HHIPL1, HHLA1, HIPK2, HMGCR, HNF1A, HPD, HS2ST1, HS6ST3, HSD17B3, HSF1, HSPG2, HSPH1, IDUA, IFNL4, IFT140, IFT54, IFT80, IGDCC3, IGF1R, IKBKB, IL12RB2, IL17REL, IL31, ILF3, IMP3, IMPG1, INHBB, INPP5A, INPP5F, INVS, IQCB1, IRAK2, IRF2, IRF2BP2, IRGM, ITGA2B, ITGB1, ITIH5, ITM2C, JAKMIP1, JMJD1C, JPH3, KANK1, KATNIP, KAZN, KCNA5, KCNE1, KCNG4, KCNH1, KCNH2, KCNIP4, KCNJ11, KCNN1, KCNT1, KDM4B, KIAA1671, KIF13B, KIF14, KIF17, KIFC3, KIRREL3, KLHL26, KLHL36, KLHL5, KLK9, KLLN, KMT2C, KREMEN2, KSR1, KSR2, LAMC3, LANCL2, LATS2, LDLRAD4, LENEP, LETM1, LHFPL2, LHPP, LIAT1, LINGO3, LITAFD, LMF1, LNX1, LPIN3, LPP, LRIF1, LRIG1, LRP1B, LRP5, LRRC30, LRRC4B, LRRC63, LRRC75B, LRRK1, LRRTM4, LTBR, LZTS3, MACROD1, MACROD2, MAEL, MAG, MAGI1, MAML1, MAN1C1, MAN2C1, MAP7D1, MAPK8IP3, MAPKAPK2, MARCHF3, MAST1, MAST2, MAVS, MBD3, MBP, MCCC1, MCM5, MCPH1, MCRIP1, MCUR1, MDH2, MECOM, MED27, MEF2C, MEGF8, MEIOSIN, METTL2A, METTL8, MGA, MGMT, MICAL3, MIGA2, MINDY3, MINK1, MIOX, MIS18A, MMAB, MMRN1, MN1, MOBP, MON1B, MORC3, MORN1, MOV10L1, MOXD1, MRGPRF, MRGPRX2, MROH1, MRPL3, MSI1, MSI2, MTCL1, MTCL2, MTFR1, MTMR6, MTRES1, MTREX, MUC5B, MVK, MYBL2, MYBPC3, MYH14, MYO18A, MYO3A, MYO9B, MYT1L, MZB1, NACC2, NARS2, NAT10, NBEA, NCK2, NCKAP1, NCLN, NDFIP1, NDRG4, NEK11, NETO2, NF1, NFIA, NHLRC1, NIPAL3, NKAIN1, NKX6-3, NLGN1, NMT1, NNMT, NOSIP, NOTCH1, NOTCH3, NPAS3, NPEPPS, NPRL3, NPY, NR1D2, NR2E1, NRIP3, NRXN3, NSD1, NSMCE2, NTNG2, NUP155, NUP210, NUP210L, NUP42, OAT, OBSCN, OCM2, ODAD1, OGDH, OGFOD3, OPLAH, OPTC, OR2S2, OR6B2, ORAI2, OSBPL2, OSBPL9, OTULIN, OVOL1, P4HB, PABPC4, PACRGL, PACS2, PADI2, PADI6, PAG1, PAIP2B, PAK4, PALD1, PALS2, PAOX, PAQR8, PARD6G, PARL, PAX8, PBX3, PC, PCDH9, PCGF3, PCNT, PCNX2, PCSK4, PCSK6, PDE1C, PDGFRL, PDHX, PDLIM7, PDPK1, PDZD2, PEAK1, PEX14, PFKFB4, PGBD2, PGBD5, PGLS, PHF3, PIEZO2, PIGN, PIP5K1C, PKD1L2, PKN3, PLA2G12A, PLBD1, PLCG2, PLCH2, PLEC, PLEKHA5, PLEKHG1, PLEKHN1, PLIN4, PLOD1, PLPPR2, PLXDC1, PLXNA4, PNMA8B, PNPLA6, POGLUT3, POLN, POLR2F, POLR3A, POT1, PPARGC1B, PPIG, PPM1H, PPP4R1, PPP6R2, PRAMEF20, PRDM10, PRDM2, PRIM2, PRKAG2, PRKAR1B, PRKCZ, PRKDC, PRKN, PRND, PROX1, PRPH, PRPH2, PRSS35, PRSS54, PRSS56, PSD4, PTCH2, PTGIR, PTH1R, PTK2B, PTPN21, PTPN23, PTPN4, PTPRD, PTPRN2, PTPRS, PUS10, PYY, QRFP, QRICH2, RAB11A, RAB21, RAB3C, RAB40C, RAB6C, RAC2, RAD52, RADIL, RAG1, RALGPS2, RAMP1, RAMP3, RAN, RANBP9, RAP1GAP2, RAPGEF2, RAPSN, RASA3, RASGEF1B, RASGEF1C, RBM33, RBM47, RCAN2, RCC1L, RCHY1, RETREG1, REXO1, RFX1, RHBDF2, RHPN2, RIMBP2, RIOK1, RMI2, RNF11, RNF112, RNF113B, RNF126, RNF130, RNF213, RNF216, RNF38, RNPEP, RORA, RP1L1, RPS6KA4, RPTOR, RRP1B, RSPO4, RTL10, RTN4RL1, RUNX1T1, RYR1, RYR3, SBK3, SBNO1, SCAPER, SCARB1, SCN4A, SDK1, SECISBP2L, SECTM1, SEL1L, SELL, SEMA4D, SEMA5B, SEMA6C, SEPTIN9, SERGEF, SERPINB8, SERTAD2, SFMBT2, SH3BP4, SH3BP5, SH3GL1, SH3PXD2A, SH3PXD2B, SHANK2, SHH, SHISA3, SHKBP1, SHOX2, SHQ1, SIM2, SIPA1L3, SLAMF6, SLC12A4, SLC13A4, SLC13A5, SLC15A5, SLC16A7, SLC22A23, SLC23A2, SLC25A10, SLC25A13, SLC25A18, SLC25A26, SLC25A4, SLC25A42, SLC2A7, SLC38A6, SLC39A3, SLC39A5, SLC49A3, SLC51A, SLC51B, SLC6A5, SLC71A2, SLC8A1, SLC8B1, SLC9A9, SLC9D1, SLCO3A1, SLMAP, SMARCA4, SMARCAD1, SMCO4, SMG9, SMIM28, SNAI1, SNAI2, SNAP23, SNCG, SND1, SNRPA, SNTG1, SNTN, SNX20, SNX29, SNX8, SOD2, SORL1, SP4, SPACA9, SPAST, SPATA13, SPATA2, SPATA31G1, SPATA31H1, SPATS2, SPECC1, SPEN, SPINT2, SPIRE2, SPN, SPOCD1, SPON1, SPPL2B, SPSB4, SPTBN4, SRP68, SSC5D, SSR1, ST18, ST3GAL1, ST8SIA5, STAT5A, STAT5B, STEAP1B, STK24, STK35, STK40, STOX2, STX2, STXBP4, SUGP1, SUPT3H, SUPT5H, SUSD3, SYF2, SYNE3, SYNJ2, SYT1, SYT16, TAB1, TACC3, TACSTD2, TAFA2, TAFA5, TANC1, TBC1D1, TBC1D14, TBC1D20, TBC1D5, TBPL2, TBR1, TBXA2R, TCF3, TCF7L2, TCIRG1, TECR, TEKT5, TENT5A, TESMIN, TEX15, TEX29, TEX55, TFCP2L1, TFF2, THAP12, THSD1, TIAM1, TIGD4, TIMM44, TIMP3, TJP3, TLN2, TM2D2, TMCC2, TMEM108, TMEM120B, TMEM132C, TMEM163, TMEM17, TMEM170A, TMEM175, TMEM38A, TMEM53, TMPRSS5, TMTC2, TNFRSF1B, TNFRSF21, TNFRSF25, TNFSF9, TNIK, TNIP1, TNIP2, TNPO3, TNRC18, TNRC6B, TNRC6C, TNS3, TOGARAM2, TOP1MT, TOX2, TRAPPC10, TRAPPC9, TRIM62, TRIP12, TRMT11, TRPV2, TRRAP, TSC2, TSGA10, TSLP, TSNAXIP1, TTC21B, TTC28, TTYH2, TTYH3, TULP4, TYK2, TYW1, TYW1B, UBASH3B, UBE2J1, UBE2J2, UBE2K, ULK1, UNC13B, UNC13C, UNC5C, UNK, UNKL, UPB1, USP10, USP13, USP31, USP36, USP42, USP6NL, VDAC3, VHL, VPS13B, VPS13D, VPS37A, VPS51, VRTN, VTI1A, VWA1, VWA8, VWF, WASF1, WDPCP, WDR27, WDR37, WDR45B, WDR49, WDR86, WIPI2, WNK1, WNT7B, WWTR1, XKR5, XPO4, XPR1, XXYLT1, XYLT1, YPEL5, ZAN, ZBBX, ZBED4, ZBTB20, ZBTB34, ZBTB41, ZBTB46, ZBTB8B, ZC3H12C, ZC3H18, ZC3H4, ZCCHC14, ZCRB1, ZDHHC1, ZDHHC14, ZEB1, ZFAND3, ZFR2, ZFYVE16, ZFYVE28, ZHX2, ZIC4, ZNF331, ZNF343, ZNF423, ZNF438, ZNF469, ZNF500, ZNF512, ZNF541, ZNF574, ZNF618, ZNF638, ZNF648, ZNF689, ZNF704, ZNF71, ZNF76, ZNF77, ZNF786, ZNF804B, ZNF831, ZNF835, ZSCAN10, ZSCAN18, ZSWIM4, ZSWIM5
